Paper: PMC4482241
Source: Rummagene, which extracts columns of genes from supplementary tables. Genes are given as human symbols even where the study used another organism, and not in the table's order.

Column: ganc-06-184.nxml--HAT_or_HDAC
Caption: Although chromosomal translocations involving p**3**  HAT Gene Mutations in B- and T-cell MalignanciesATF2CBPp300TIP60MOZMORFHBO1NCOA1NCOA2NCOA3CLOCKTAF1
Genes (17): KAT2A, KAT6A, HDAC3, SIRT1, HDAC9, EP300, HDAC4, KAT2B, KAT5, HDAC1, HDAC7, KAT8, KAT7, HDAC6, HDAC2, HDAC11, HDAC5

Column: ganc-06-184.nxml--Transcription_Factor
Caption: Although chromosomal translocations involving p**3**  HAT Gene Mutations in B- and T-cell MalignanciesATF2CBPp300TIP60MOZMORFHBO1NCOA1NCOA2NCOA3CLOCKTAF1
Genes (20): NOTCH1, MYC, MYB, SPI1, CIITA, PAX5, TCF3, RUNX3, TCF4, YY1, BCL6, IRF2, SMAD3, RUNX1, STAT3, JUN, ETS1, NOTCH3, RUNX2, FOXP3

Column: ganc-06-184.nxml--HAT
Caption: Although chromosomal translocations involving p**3**  HAT Gene Mutations in B- and T-cell MalignanciesATF2CBPp300TIP60MOZMORFHBO1NCOA1NCOA2NCOA3CLOCKTAF1
Genes (11): NCOA1, NCOA2, TAF1, EP300, KAT6A, ATF2, CLOCK, NCOA3, KAT5, KAT7, KAT6B
